Source: Rummagene, which extracts columns of genes from supplementary tables. Genes are given as human symbols even where the study used another organism, and not in the table's order.

Genes (302): NETO2 INO80B PIK3R2 HS6ST1 NES RAB20 ATP8B3 PAQR7 LIAS RAB11FIP2 AKT3 FMO5 ZPBP2 CHAT TRIM33 CPED1 CACNG2 IDH3B HSP90AB1 CCM2L TWSG1 ATP6AP2 POMP ANAPC1 RRP9 CCN5 SPMIP8 DMTF1 FUT4 IFT140 PRND FBXO25 CNNM2 SLC2A11 ANKS3 GSTA5 IL27RA CDHR4 USP34 SPATA46 FUNDC2 RPL23A RMP64 OSM PITHD1 ASGR2 LDHA ETV3L PRR22 PRKX TOPAZ1 DEFB1 CD58 NHERF1 BZW2 C2CD4C POLDIP3 TIFAB CCNYL1 CRYZL1 MXI1 ATN1 LYRM1 CAMK2B COL27A1 SLC26A7 FOXJ2 SERPINA4 TBC1D31 GPM6B TSPYL2 IREB2 USP49 TRMT112 CLEC3B SLC26A8 HECTD3 LGI3 WNT16 MTCL1 CTTNBP2NL RGS21 ETFBKMT B2M KLF10 FRK SLC10A5 BTK BMX PDPK1 POLR3H MBOAT1 EXTL3 SLC15A5 ARPIN BLTP3B GSAP LRRC3C ASCL3 HOXA3 JAK3 SLCO2B1 EAPP AKIP1 PRDX5 ARF5 RPS14 SUPT20H NRG2 PPIF USHBP1 NAGPA PTPN23 TNFSF13B IL33R YAF2 EPB41L4A RAPGEF5 NINJ2 SYNC SFXN4 TEKT4 AK9 UGT2A1 WWP1 ACER3 TXNRD3 RPS15A NCOA4 PAM COPZ2 SKA3 CNOT2 TOP3A TNFRSF18 NDUFS1 IFITM5 DDAH1 NUMB MUSK MAFA MCM8 SLC25A46 STAU1 SLC25A48 TBC1D24 COXFA4L2 IRF2BP2 BBS7 DAAM1 KLRC1 LIPN PIGF NCKIPSD HABP2 OR13H1 SLC6A16 CETN2 CDKL3 ATP5IF1 PIGN IPCEF1 MFGE8 SH3BP5 UBE2B TMEM147 TOX ZBTB49 ZNF621 WWC1 TMEM129 STYXL1 KRT20 PEA15 CCDC6 RAI2 ATP10D SCTR GGTA1 DEUP1 PSEN2 SAE1 ZNF75A GLDN RUVBL1 DRAXIN CATSPERB PITX3 MYPN ITGA1 GRIA1 BRPF1 GRK6 SIM1 STAG2 INTS1 RUFY3 RNF125 SCAPER CCDC81 PLSCR5 SPINK1 FOLR3 TBX21 PCNT CASP9 BRF2 GP5 NANOS3 SHISA3 PHF11 SLC4A2 SLC17A3 FBXL8 SLC25A53 TNFRSF13B SLC12A9 ALG8 SLC36A3 EQTN CRNKL1 ANKRD49 GPKOW LIN7B ZNF787 TAGAP GLYATL2 CEBPG SRP14 SLC35F5 CYTL1 RPUSD4 ARHGAP42 NRBP2 IL6 CCT3 VMA12 ARL14EPL EIF4E2 MAU2 TMEM25 COL4A2 MBP CD79B SAR1B OMA1 GAL3ST4 SYNM VGLL4 TMEM134 MBOAT2 UBB CSTA RPAP2 CLTA ZNF703 MYZAP SDK2 PTPN1 OLFML3 IL17D OR10V1 ALB PRPSAP1 RAD9B KBTBD2 OVCH2 GAL3ST3 TAMM41 YEATS2 TNS3 ADORA2B AHNAK GTF3C5 FAM107A ETF1 TMPRSS11A SERPINE1 SYCP1 NRK HRH2 GPRIN1 KDM5B GPR61 MUC13 ABCA12 SLC38A10 RET ATP5MJ POLI DGKB ILK FOXM1 NT5C CCDC9B CETN3 P2RY11 BRF1 RPH3A STX8 PIANP COX5B
Column: Table_1.XLSX-Table_S3-Supplementary_Table_S3_Random_selected_400_genes_list

Genes (211): TNFRSF21 POLE2 COTL1 ITGB7 HPCAL4 HMCN1 POU2F2 LARP1B EMP1 SEC31A LIMD1 SGPL1 BEND4 CENPM CD19 HDAC9 POGLUT3 DEPDC5 DUSP5 SIPA1L1 JDP2 SWAP70 WRN KSR1 B3GALT5 NEMP2 CR2 BCL11A SLC9A7 HVCN1 MEI1 GUCY1B1 TCAF2 EBF1 CD83 YARS2 CIPC ARL5C CD38 CLGN GALNT6 OSBPL2 XPO5 PALS1 EFR3B KLHL14 GRHL3 CDK19 ARHGAP24 LAPTM4B TNR TBC1D1 SYK TCF4 ITPR1 ITPRIPL1 IVNS1ABP GTPBP2 FITM2 CAMK2D WDR45 PLCG2 LRRK1 SHANK3 GSTO2 HAO1 NPR1 STRBP HSF2 CIITA SLC35A2 SERPINB9 TBC1D8 PIK3C2B RTN4 MTR ABCC10 IGF2BP3 BICD1 DYRK4 ADORA2B CAMKK2 WNT7A RUNX1T1 FAM241A MEF2C SLC25A38 BSND FCRL3 CITED2 ST8SIA1 CMTM8 HAAO STK36 ADHFE1 ARRB2 POU2AF1 FCRL5 CERS1 SLC39A10 DENND4A HIF1A ESPN POLR3B TOR1AIP1 MTSS1 INPP5B BTBD9 AHI1 HABP4 NMNAT3 LY75 SCN4A NAV3 CLCN4 NRIP1 PTPRE LTB4R2 FSTL4 PPIF TAS2R40 HPS5 CELA1 LRP8 IFITM10 CHML POLI KCNC3 FCRL1 HLTF DENND5B SEL1L3 NOX1 KCNMB3 ACR ADGRF1 PXDC1 ERBB2 ZNHIT6 NAPSA SGO1 IL2RA ACCS LY86 KYNU ARG1 TRIM26 BLNK LPGAT1 TCTN1 HBEGF IQCB1 CHST7 FLT3LG SERPINI1 IL24 R3HDM4 OSBPL10 B4GALT6 IRF4 ENAM FFAR3 SLC35D2 CCDC68 GDPD3 CHD7 TUT4 ZNF367 ABCB7 ARR3 DDX10 CMTM7 EAF2 GYPB SINHCAF ABLIM2 KCTD20 DTX4 LRRC8B MED26 FCRLB MYO1E ST6GAL1 ERO1B TRIM2 COL5A1 CBFA2T3 XKRX CD22 EYA2 TPD52 ADAM9 TMEM243 CCNE1 NDST1 ZNF318 CD40 LGALS9 BCAR3 EPHX4 SCGB1A1 PLXDC1 CERS4 ADIPOR2 CLEC2A ABRAXAS1 MAL2 DUSP10 NFKBID GRIPAP1 CCDC102A
Column: Table_1.XLSX-Table_S4-Supplementary_Table_S4_Genes_in_the_two_modules_of_interest

Genes (1697): IL10RA NLRP14 NCBP1 CREBRF RBPJ NCOA2 ZPBP CNPY3 LMOD3 GNA13 SLC6A20 INTS9 CRIM1 MPP7 LANCL3 CPSF6 ZMYM1 MDFIC SLC30A9 RALGAPA1 TMEM106B FER AGAP1 SERTAD4 BACH2 IKZF2 DCBLD2 SNX20 MMP24 SETD3 CAAP1 CACNB1 CCL16 SPDYA TSPAN12 RBM18 CARNMT1 SULF2 ELMO1 LIN9 FMO4 MED13L PITX3 LAMC3 LCLAT1 GHRL CLSTN2 CIB4 GREB1L CNOT2 DNAH1 CCNYL1 BARHL1 VIT LRRFIP2 RNASEK CBLB TYR TTC29 SLC22A10 UBE2D1 JMJD4 CCDC149 METTL15 ACBD6 PEX13 POLK DNAAF1 DLG1 PHKB HBS1L FZD6 SLC18A1 ZDHHC17 STK35 ASB7 ARL16 TTPAL KLF7 RPE65 ZAR1L CHIC1 VIL1 PHF20L1 DAZL NPAS2 YTHDF3 GLT8D2 TANK ST8SIA4 DNAH9 IL33 CLCA2 AQP7 DHDDS BRINP1 MGAT4A SLC49A4 CCSAP SCLT1 ARIH2 CEPT1 KCNE2 G2E3 NME7 BDP1 DNAAF4 ARL6 LRCH3 ZBTB10 SORD RSBN1L PPM1L AAK1 MRPL22 TEKTL1 GLMN ADGRD1 EXPH5 PPHLN1 FAM187B POLQ STX18 TMA16 CDHR2 LYRM4 IER2 ANKRD33B NSMCE2 ZNF609 TNRC6B TAF3 ETV1 HLCS TDRD3 NAA16 ODR4 NT5C1A FOXP2 ARHGAP26 RNF138 CADM1 RIMS4 KLF8 PREX2 SRSF11 PTPA FLT4 MLLT3 SHC3 ASH2L RHEB FRMPD3 ITPR2 TBPL1 PLXDC2 AP1AR REG4 CREB1 CLYBL TNIK ARID1A TSSK4 LIN54 LARGE1 EXTL1 LDAH ANKRD6 ZBTB25 RSF1 SQSTM1 USP50 UBE4B ERMP1 NADK2 SYNJ2BP COL9A1 NODAL PARP8 SLC25A30 ZNF169 REV3L FRMD4A MRPS9 NXPH2 SUZ12 SMYD3 PCCA SLC15A4 POLR3G SIPA1L2 CEP135 SOCS5 JAZF1 GNPDA2 TAOK2 SCD5 RBM41 TASP1 POU2F1 GML ADAM18 EFCAB6 WASL TRMT13 TRPS1 RARS2 RGL3 EHBP1 FBXO42 KCNK6 MISP3 EED PLCXD3 HIPK2 PAQR5 MAPK8 TMEM184C UBTD2 CARF TRAPPC9 TM2D1 CLN3 AMBRA1 NBN HAUS6 IMMP1L SLC4A1 UBR3 HEXIM1 MTNAP1 DCTN2 XPR1 CHRNB2 ATPAF1 PDS5B BRIP1 TLL1 GTF2F2 TWIST2 ZFP62 KSR2 TXNDC15 STIM1 HACE1 ACVR2A SLC23A2 MMP20 KLHL2 BRAF SLCO5A1 SASS6 FSIP1 ZNRF2 SLC25A27 SIL1 TMEM39A TWF1 SLC6A11 LRP12 NF2 CABS1 STK39 RIPOR3 MFSD6 ZNF644 USP45 MNAT1 ESYT2 NUPR1 DNAJC15 ARL15 NRBP1 CFDP1 PANX1 GTF3A FANCC COP1 LPP CPAP ZNF423 SEL1L2 PSTK ARMC9 ACMSD AMN1 MERTK UBAC2 NGEF FBLN5 UBA5 SLIT2 ZBTB20 CDK7 MAN1A2 CMYA5 PLIN5 HYKK AGO3 TTC17 DCUN1D5 USP13 TMEM245 DCUN1D3 FRY SEC22A ABLIM3 GIPC2 RALGPS2 HMBOX1 KMT2A PPM1D DNAJC1 CCDC197 INPP5D ELK3 C2CD5 FBXO28 UBE3C HIPK1 LRBA MAML2 ATXN3 SRPX TANC1 ATRX HADH VPS8 DSTYK ABL2 ARHGAP12 GAS2 PCNX2 XYLT1 DCLRE1C ZEB1 LMO7 AKAP6 VOPP1 SRP19 TMEM236 CUL2 ZDHHC22 METTL8 KIF20B ACBD5 STAG1 SERTAD3 CP KCNG3 RCOR1 NRF1 CCL28 KCNJ3 PIGN SOS2 IFT172 PTPN6 GSK3A STAC ELP4 STK3 RETSAT SEPSECS FHL3 PIP5K1B RAD18 PHF7 RNF121 TCF12 PON3 SSC4D SPATC1L LRRC69 CCNE2 RPTOR KIAA0825 CEP57L1 SCN1A MYO3B MYH13 NUP214 FAM228A KATNBL1 PCNX1 THRB ZBTB49 SLC9A9 UBTD1 METTL16 PPARG ELP2 UBE2W COCH GABARAP DNAJC25 FSTL1 MTMR2 PIAS1 USP35 TSG101 ZNF398 PGLYRP2 NCEH1 TUBGCP5 PLPP4 ARHGAP10 PPP2R2A SMAD6 TBX15 CSGALNACT1 CHM FGD6 PLAC8L1 TRIM44 ITGA2B KPNA5 TCEA3 ZNF248 CMSS1 SUGCT MKLN1 ASS1 FAM222B THOC5 BRMS1L TXNL1 TBC1D5 TMEM52B KAT6B HSH2D MAPK10 SNX16 CHRNE STX8 MEIS2 PPP3R1 EML4 CCSER1 NQO1 TRIM42 RBM34 TLE4 HSD11B1 WFDC5 NYAP2 MAP3K13 MDH1B TACC2 SLC10A7 SFT2D2 ANAPC10 GPATCH3 SESN1 LURAP1L ARSJ SPTLC1 PDE3B PPP2R5C ADAM23 FAF2 SNED1 MYEF2 ATR TSPAN5 FRMD5 TMEM62 PI4K2B CHMP3 PIGU SHOC1 RUFY3 PPM1B ANKRD45 TTC4 SLC24A5 SAMTOR KLF6 STXBP5 COX4I2 MAP4K1 TAMM41 CERS6 GPSM2 RARRES2 GLTPD2 FBXO8 TMEM260 NSF MYO1F ABCB5 JMY ZRANB3 PIGG PDSS2 DCDC1 RCSD1 GTPBP8 ARHGAP9 CPB2 MCPH1 PTBP2 SLC38A8 GATB ADK MPZL1 DIAPH2 EXD1 KCNQ3 RNGTT SACS CYP7A1 RAB3C CDK17 MYZAP RASSF9 CYB561D1 EDA GAB1 TAS2R42 EVA1C DERL1 NALCN ARHGAP22 NPTXR ADSS2 CASQ1 ATF6 TNFSF12 TBC1D13 OTULIN HDAC8 ERC2 AVEN ARIH1 UFSP2 TMEM64 TRPM5 LRFN5 AFG1L NXPE4 OLA1 DPP10 TXNIP CDH22 SYNDIG1 UNC79 PRSS12 PHYHIPL NAA25 DNASE1L1 KRIT1 WWOX POLR3GL UPF2 ADRA1A MTX3 PHLPP1 MTMR8 SH3D19 NRK KLK15 FCHSD2 WTAP ABO CLASP1 ATXN7L1 TXNDC8 TSPAN18 DYM SLC24A2 AP3B2 ABCC2 NDUFAF6 GRIA4 ZZZ3 RRAS2 FNIP1 AK5 MSC PIGH RFX7 ATG10 ARF4 DIPK1A FAM120C UIMC1 ABI1 FKBPL GYS2 TMEM220 SYCE1 CASD1 CPPED1 PHTF2 IFT52 TMEM45A DCAF1 ECI2 KIF16B PRDM5 CHD1L MAPKAP1 ROPN1L MYO6 ST6GALNAC5 CSTA MPV17 KLHL24 SREK1IP1 WDR20 ANO5 HSD17B14 YAF2 MSRA UGGT2 TPST1 WWC3 ARL13B GMDS GARNL3 RAB5A TRMT10A PMP22 AUH LRCH1 GPHN STRADA CACNG3 BRI3 LCORL DIS3L2 BBS9 CCDC126 RAB1B RETREG1 DGKE GPR52 CEP85L AEBP2 NTSR1 ATRN CABLES1 SNTB1 TPK1 TRIM37 PUM1 CCNH KLHL29 BLOC1S6 LAMTOR2 CEP112 UACA KIF5B PAN3 COG5 SKP2 AP3S2 IL6ST PDE6D RNF13 PTP4A1 PIK3C3 SENP6 OSMR RELCH COQ3 MTA3 PPP6R3 PPP1R14C SPP2 LIN52 MED27 NF1 NAIF1 GGPS1 MTFR1 DZIP3 TRIM36 MARK3 FSD1L R3HDM1 TAF4B ANTXR1 SNAP47 SERINC5 ZDHHC19 GPR180 MTPAP ENTPD4 WDPCP RBM15 MLF1 TRIM33 HSPA12A PLAC9 SMYD2 BRI3BP RTN4IP1 CASK ZSWIM6 CDK6 CPEB4 CKLF MTUS2 SUV39H2 ASPG SLC2A13 NEK11 ARHGAP25 CEP89 EEF1AKMT1 KCNMB4 CDC27 DNAJB14 TMEM68 BAG4 RNF180 SNX29 LARP4 PMS1 MBTPS2 UCP2 MGLL SLC38A9 ERCC6 TNKS ODF2L YWHAZ AKR1B1 FLI1 GABRG1 HS3ST3B1 FAM120B PCBP3 SPATA7 GALNT16 CHTOP DAPK1 C7 GIGYF2 GYPA AGTPBP1 CATSPER3 NEUROG2 PDE6C ANKRD17 WARS2 KIFAP3 LRIG2 COX7A1 RFX2 TYW1 UBAP2 GNAQ TMEM266 FOXO1 NARS2 LMBR1 RNF169 ANKRD28 TXLNB CHIC2 GPBP1L1 TRPM7 HIBADH YTHDC2 EFCAB11 FAIM TNFRSF11A ATP6AP1 MTMR1 THAP12 FAM178B PGM2L1 OTOL1 OR52W1 PRORP TCF7L2 RASGEF1C ADAMTS18 XRCC4 CNST ZNF451 FBXL4 MYADM GLIPR2 SH3RF3 LRRC58 KIAA1217 CLASP2 CA6 QRICH2 KIF3A FBN3 TTLL5 ACOX2 IFT46 TSPAN13 PKM SMAD4 MTTP FBXL22 LDLRAD3 GINS2 SLC36A3 GRM3 DDHD1 MBNL2 NR3C2 KIAA1958 DRC7 GLIPR1L1 BMP5 EDRF1 USP49 FUT8 GBA1 STRN3 PLSCR1 GNG12 ANO6 PAX1 CSNK1G1 EXT1 SHPRH KLF12 TRMT11 DCAF6 P4HA3 RERE LAMTOR1 EVI5 UGT3A2 MTIF3 ARHGEF28 FOXJ3 CLMP ADGRE1 ACCSL GNB5 MAST4 FOXP1 ADAT2 RSPH6A PRSS38 HERC4 UBE2D4 CYP27C1 SHQ1 PDE11A NPAS3 HERC5 GCC1 RBM25 SDCCAG8 STAM SCN8A ABI3BP THAP2 RNF130 ADAMTS20 NUP54 JMJD6 CA8 KIAA0586 OTOG GLRA3 ZBTB11 HIBCH ZBTB16 SHISAL2B COG3 ASB11 DPY19L4 IMMP2L ZNF197 UTP6 SSBP2 TERB1 TYW5 SCLY ABTB3 RPGRIP1L PRKAB2 GRK7 NKIRAS1 LYPD1 ASPH PBXIP1 KCNMA1 KLRG2 ENTPD7 COLEC12 SLC4A7 SLC5A9 TEX29 GKAP1 NUBPL NDC1 WDR47 HOMEZ KIFBP COXFA4L2 SELENOM FLOT1 SC5D CLNK TSTD2 CEP152 PROCR ZDHHC21 TANGO6 PRPF38A RAD51B TFG FGB TSTD1 PIWIL1 ASIC2 MAPKAPK3 ZNF558 MAML3 TRIM41 FBP2 UGT1A1 PLAC1 KLHL7 RNF175 EXOC2 SCNN1G SIRT1 BRAP TRPM3 NKAPL MROH2A FSHR COLGALT2 SYNPR ACAP2 TMEM135 LPAR1 MOSMO ITGB3BP LONRF1 PRKCE PINX1 RHCG DEFB1 HS3ST3A1 SORCS3 PAPPA2 BCAP29 ABHD17B KIAA0753 CCNC QTMAN TM4SF20 MAD2L1BP SNAPC3 PIGV SMAP1 GDAP2 LEMD3 TMEM131L GALNT7 SACM1L THOC2 PHKG2 NR1I2 B3GAT2 CCDC92 SLC25A15 TAFA4 ADRA1B SGCG TNIP3 MSANTD2 CHPT1 TRUB1 EPHB3 ITGBL1 ZCCHC13 TMEM38B PGD MRPS6 STX1B FBXL12 NBAS BABAM2 PTPRQ SLC17A4 GBA3 ENTPD1 LPAR3 NME9 CCDC3 TTC23 NHLRC2 MCU ACSL1 IKZF5 NRG2 EFCAB7 IGSF5 ALPK2 RNF115 RUNDC3B UHRF2 SDHAF3 WDR41 SNX1 ZNF829 RFX3 ITGA2 SERPINF1 TOX PIK3R3 COL4A3 SLC33A1 MYOZ2 CCNT2 YIPF6 KCNK1 RASGRF1 SBSPON TRAF5 C2CD3 WDR7 TGIF2 OGT GLRB NEO1 CALR3 MGST3 PSMD9 CTIF METAP1D CNN3 LPCAT1 ASXL3 BRCC3 RAB5C GABRA5 FBXL20 OTC TBC1D15 MMS22L SF3B1 RNF216 REV1 EPHA3 KBTBD3 PEX1 ATAD2B PALLD DIP2B EPN3 SYCP1 LRRC40 SETX DGUOK TACR1 MAP7 ZNF438 SPOP SPRED1 SERINC1 C10orf90 IGFBP7 SPAG6 IGF1 KCNF1 SLC10A1 VASP ARMC2 STIM2 SPON1 SLC35D1 SAMD15 AFF4 PPFIBP2 ZNF420 PI15 PRDM10 SPAM1 YY1 BCL11B PRIMA1 CDCP1 WDR89 SENP5 ERP27 NBEA APOD PLA2R1 GPR83 MEMO1 ZNF618 TIPRL GNE VPS4A MINDY2 UBE2K CRY1 SLC16A4 PHF20 KLHL32 VPS50 HPGDS BAIAP2L2 TRPC7 ATL2 MOB4 KANSL1 CCDC18 SLC8A1 TMEM161B FMNL1 IQCK TMEM163 MYRFL PRSS55 PANK3 DPT ZNF654 LIPC CDYL SPAST SLC25A17 ACACA PDGFRL EPYC HELB TMX3 USP40 TTC19 NPC1L1 LPAR2 PPP3CA GABRG2 ARHGAP15 TLK2 DENND1A DHX58 EIF2B3 APOOL TSPAN14 LONRF2 DAZAP2 SHMT1 RRP1B H2BC5 DHTKD1 NAPEPLD AGR2 GPT FAM124A PPIL4 ADGRB3 MACO1 ALKBH8 RNASE4 MRO ETFBKMT SAMD8 UNC119B STX11 CLEC16A PIAS3 THADA IRF2BP2 CNOT4 ALDH1A2 PUM2 ZMYM4 TCERG1 PDE6A ASZ1 ADCY8 IRF3 CTNNA3 URI1 KIAA2012 MAP2K4 RERG GSTCD SEC61A2 AFF2 OXNAD1 LANCL2 MCC RUNX2 PEX7 PRSS23 RRM2B ANKRD13C FNDC3A GABRP NFATC2IP SLC34A2 ATF7 CCDC6 FLT1 ARMH3 UCK2 PRC1 TPRG1 CDC14A CACUL1 DRC8 COG7 SPTSSA EDN2 APAF1 SLC67A2 PODN PLA1A EXD2 DSG1 TREML2 RABGAP1L ASNS DHDH ANO3 MEP1B MTF2 APC ATP10A ARF1 CCDC91 PHTF1 ALAS1 XXYLT1 PMEL MPC1L SERTAD1 EYA3 HEATR5A NDUFA9 RBM12 RCBTB1 AMTN SLC39A11 XPNPEP3 AXDND1 ROR2 IL20RA OTUD4 SLC25A13 GPATCH2L IPPK GIMD1 MLH1 ATXN2 MTMR10 THAP6 TEX10 SAMD11 SLC24A1 RAE1 SARNP ASPN FAM117B MBOAT1 PHACTR3 SLF2 GPM6A AFG2A FZD3 STX4 ZCCHC7 MAP2K5 SORBS1 ADPRM PBX3 KDELR3 SLIT3 RAPGEF4 IFT74 UBL7 MRTFB RORA LHCGR XG RETREG3 SETBP1 KIF26B PDZD8 PLA2G12B ACYP2 BRINP3 P3H2 NUP42 TXLNG IGFLR1 SPG11 ZC3H8 SNX27 PARL ANG SPHK2 N4BP2 RNF145 SLC25A36 SELENOI NPHP3 EDIL3 HTR2A RIC8B VWA2 TM4SF4 ZCCHC4 RASA2 RHBDD3 TAX1BP3 GNAO1 BFSP1 OFD1 ZNF804B FBXO36 SLC2A2 PTPN3 TENT5D SFR1 LRRIQ3 UNC5D RELA WHAMM PLLP FNTA TAFA1 TMEM45B EFEMP1 MAST1 KRR1 MBLAC1 BBX CSN3 TSGA10 AP1S3 MRPL42 SCYL3 EML5 UQCC1 TBC1D22A UBA6 UBE3D PHF6 TMEM192 DROSHA ELOVL7 IMPG2 NUDCD2 SGPP2 SPTBN2 NAA30 PANK1 ASH1L ZFHX4 CCDC7 EXOC6B GALK2 NOCT RELL1 MEX3C BCAS3 CAMKMT CDK5R1 ZNRF1 RNASEH1 POF1B ANKRD44 ASB3 CHCHD6 KLHL28 CSTF3 FGF1 ARNT2 TBATA TGFBR3 EPHA4 AZIN2 ERCC8 NEK7 CEP97 GLIPR1L2 RHBG GNPAT KMT2C RPAP2 SLC45A2 MED23 MAGI3 RASA1 ATE1 LRRC8D MLANA VPS54 NCK1 OLFML1 ABCC9 PRKAA2 PTPRT TGDS ZDHHC9 TTC36 TBC1D7 FBXO11 SEMA3E SLC4A4 KCNAB1 OR6J1 CFAP418 BCAT1 HSF5 KDM6A SLC16A7 PPP2R2B GPR174 CFAP210 ATG4C CDC123 CACNA1E KCNT2 ZNF699 RAB11FIP2 CXADR SERPINA6 PWWP2A RLBP1 C11orf42 CUL3 MLLT10 ITFG1 CCDC30 EHF LDB3 VEPH1 GRM6 FBXO33 GPATCH8 SENP7 RPS6KA5 COPS8 LDHC SOAT1 TESK2 PKP2 TXNDC11 ZNF827 BMAL2 SERPINB1 PELI2 MAOB ZFC3H1 CDK13 ROBO2 ATG2B SYNC EXOC4 FAF1 SLX4IP PPFIA2 PTEN SERGEF COQ10B APOBEC2 SKAP1 CNNM2 NR2C1 SLC35A1 RGS5 FAM168B SLC41A2 MRPS28 CNMD NRL ARHGEF26 TASOR HTR7 TEAD4 USF1 XPO4 ALMS1 LAMB1 IFI6 DPP8 RBM5 ROS1 VRK2 ZFAND3 RPS6KA3 PID1 HACD2 SFPQ MBNL1 SKOR1 FTO CWC27 DNAJC7 MCOLN1 GABRB1 ESR1 CHN2 KANK2 DBNL SEMA6D PSPH GALNT13 ANKRD10 DKK3 SLC12A8 MFAP3L TBCK PPP2R5E CDON SLC12A2 SETDB2 ARID1B PLPP1 EIF4G3 CEP19 NUP35 COL13A1 BORCS5 NUMB EXOC1 FOXN3 RASAL2 GALNT2 FARS2 RBM6 CCSER2 AP4S1 RXRG DNAI4 NLK FMR1 HOOK1 WDFY2 DYNC1LI2 ANKIB1 FAM91A1 CADM2 TMPRSS13 CD93 MAN2A1 FANCL PSPC1 MALT1 PGPEP1 SUPT3H PEX14 SLC9A8 ERC1 NFATC2 NOX3 PPM1H ZMYM6 IL12RB2 EPHB2 FKTN CBFA2T2 AFMID GPR171 FEM1B CIMAP2 RNF125 AKT3 PLCB1 SCAPER COPS7A CEBPE CPEB3 METTL25 NUDT10 NSUN4 GGTA1 DKKL1 UBP1 POGZ ABCB10 TBC1D16 ITGB8 ZKSCAN8 ALG6 VEZF1 SLC23A1 ANGPT4 TMEM87B HYCC2 CNNM1 OTUD7A CEACAM16 MTG2 PRODH2 DISP1 BTBD7 ARPC1A PDGFD IL12RB1 ABCA12 REPS2 TSPEAR SEMA3D RAD21L1 LRP6 RNASE10 PREB MAMDC2 MBP SPACA9 DDX3Y ATP6V1G3 UVRAG ARHGEF5 SNRNP35 CDH18 CD28 KLHDC10 TBX20 CHST11 MAGT1 MTMR3 CSPG5 NAF1 AMBN CHADL CPNE3 REEP3 CDH4 PIWIL3 PCDH15 DKK2 CABYR FIG4 PCSK1 FAR1 PRKG2 HLF VWA8 BMPR1A ZFAND6 SLC35A3 HS3ST2 DNAJC2 GPR4 ENOX1 PCSK2 MDM4 APH1A PLCL1 RYBP HEMGN FASTKD1 EVC ACOT12 PKHD1 TGFB1I1 KDM4C BCL2 ATG7 PRIM2 CDKAL1 TMTC3 ICE2 RBMS2 ZSWIM1 HERC3 GAPVD1 TDRD5 ENAH OCRL GCFC2 GCLC PDPN SRSF12 TMEM219 INSR INPP4B REEP1 RAB2A ARAP3 YES1 MTX2 QRSL1 EXOC6 HDGFL3 DCUN1D1 INO80 CFAP251 NRG1 BRWD1 SNX24 SLC17A3 WDR70
Column: Table_1.XLSX-Table_S4-Unnamed_1

Genes (274): MAN2B1 PLEKHD1 DHX29 PPL POGLUT3 MED26 EBF1 CHST7 FCRL5 POU2AF1 POU2F2 HPS5 DTX4 CHD7 ITPR1 JDP2 DEPDC5 LARP1B KYNU CLEC2A ESPN PRKAR2A PCED1B SERPINI1 PRAG1 YARS2 SLC35A2 ZNF318 FLT3LG ERO1B VAV2 CLCN4 SLC25A38 MAPK1IP1L POLI GALNT6 HAO1 ARHGAP24 MEF2C GTPBP2 CD22 FFAR3 WRN DNMBP MANSC4 CCDC68 DUSP5 CR2 COL5A1 NDST1 USP12 WNT7A WDFY4 SCGB1A1 VANGL1 CITED2 IQCB1 FCRL1 FCRL3 DNTTIP1 ZCCHC24 IL24 LY75 PALM DDX10 ZCWPW1 TCF4 SHANK3 SPRYD7 ABRAXAS1 KCNMB3 SNX25 CD19 SLC39A10 TBC1D1 HMCN1 LTB4R2 PALS1 PLEKHA5 MAL2 PPP1R13B ERBB2 DEXI DYRK4 GSTO2 HDAC9 KLHL14 SWAP70 TNFRSF21 SMAGP XKRX CERS1 TAS2R40 ABCC10 LIMD1 ADGRF1 TCAF2 ADAM9 RDX DENND4A B3GALT5 CDK19 LRRC8B SOX5 CMTM7 BCL11A NPR1 PGGT1B ACCS NRIP1 UBE2J1 POLE2 POLR3B PTGER4 IVNS1ABP SLC43A2 HBEGF PROX1 ENAM KCTD20 INPP5B RAP1GDS1 ADORA2B RUNX1T1 CLGN DTNBP1 DUSP10 TPD52 DIRAS2 ADHFE1 LAPTM4B HIF1A DTNB PAX5 TCTN1 CCDC102A SINHCAF PLCG2 HSF2 IFITM10 ST8SIA1 ACR SCN4A CAMK2D MS4A1 SLC35D2 PLXDC1 SIPA1L1 CD83 PDIA5 IL2RA ARR3 CHML STK36 FSTL4 HPCAL4 ZNF106 BTBD9 LRP8 ITPRIPL1 B4GALT6 SGO1 TRIM2 PECAM1 LRRK1 PRKD2 TNR ARG1 CIPC MTSS1 EFR3B XPO5 CBFA2T3 EPHX4 RAPGEF5 UBE2E2 DENND5B RAB39A AHI1 PRMT3 CAMKK2 GYPB MYO1E NFKBID ABLIM2 RTN4 MAP3K8 BSND CD38 ZNF831 HABP4 KSR1 TUT4 MEI1 CD40 DNAH7 EYA2 EAF2 NMNAT3 VAMP5 HVCN1 FCRLB CMTM8 DNMT3B CENPM PTPRE LGALS9 SPATS2 ZNF608 OSBPL10 EMP1 TBC1D8 KCNC3 CERS4 ABCB7 IRF4 NOX1 MTR PPIF NEMP2 PLEKHA2 RASGRP3 MREG BICD1 PIK3C2B SEL1L3 WDR45 HLTF R3HDM4 USP6NL CIITA PROKR1 PERP IGF2BP3 SRBD1 BEND4 FAM241A UTP15 LY86 BLNK NAV3 ARRB2 LPGAT1 GUCY1B1 ZNF45 BCAR3 TRIM26 SERPINB9 SGPL1 HAAO GRHL3 TMEM243 SNAPC1 OSBPL2 PHF12 PXDC1 TOR1AIP1 NAPSA SLC7A1 SYK GRIPAP1 GDPD3 ARL5C ADIPOR2 ITGB7 MSH3 CCNE1 CELA1 USP10 ZNF367 STRBP MRPS35 DOCK9 FITM2
Column: Table_1.XLSX-Table_S5-Supplementary_Table_S5_Network_of_the_236_enes_in_Yellow-green_module

Genes (272): NAV3 YARS2 LY86 DNMBP CD38 VAV2 PRKD2 CLEC2A PRKAR2A CAMKK2 TMEM243 PCED1B RAP1GDS1 NFKBID DNMT3B LRP8 ADHFE1 ZNF608 B3GALT5 KSR1 SPATS2 SRBD1 SNX25 SOX5 BSND SWAP70 WDFY4 KLHL14 HPCAL4 DTNB ITGB7 ZNHIT6 CENPM DEPDC5 CHD7 SINHCAF EYA2 DTNBP1 B4GALT6 SLC7A1 SCGB1A1 ZNF831 SLC39A10 ARG1 CBFA2T3 HPS5 ZNF367 CCDC102A GTPBP2 SPRYD7 PLEKHD1 LPGAT1 STK36 LARP1B HMCN1 HSF2 PIK3C2B DENND5B MEF2C CIITA GYPB ENAM TAS2R40 SGPL1 DEXI RUNX1T1 PGGT1B STRBP CR2 LRRC8B TCAF2 DNTTIP1 POGLUT3 DDX10 SIPA1L1 TOR1AIP1 DUSP5 RTN4 PALM ACCS CHST7 USP6NL TUT4 PAX5 USP12 MREG FCRL1 PLEKHA2 DHX29 ABRAXAS1 IFITM10 POLE2 RASGRP3 ITPR1 HBEGF ARRB2 USP10 TNFRSF21 SLC43A2 CD22 TBC1D8 PXDC1 OSBPL10 IL2RA PLEKHA5 LGALS9 HLTF PLXDC1 FCRL5 SHANK3 BCAR3 ADAM9 POLR3B FAM241A NMNAT3 IL24 LIMD1 PDIA5 PRMT3 SERPINB9 MRPS35 HAO1 ZCCHC24 CLCN4 MANSC4 POLI BEND4 HDAC9 MTSS1 BCL11A TBC1D1 CAMK2D LRRK1 ADORA2B PHF12 NRIP1 SERPINI1 TRIM2 VAMP5 CD83 DYRK4 R3HDM4 GRHL3 CMTM8 ZNF45 GALNT6 CITED2 DNAH7 XKRX DUSP10 PROX1 PPIF PLCG2 ZCWPW1 ESPN PROKR1 VANGL1 SLC25A38 MSH3 LAPTM4B NDST1 LY75 PPL EMP1 EAF2 CIPC JDP2 MAPK1IP1L FFAR3 CERS1 ADGRF1 CMTM7 TNR IGF2BP3 SLC35D2 ARHGAP24 ZNF106 PECAM1 PPP1R13B ST8SIA1 SGO1 CCNE1 NAPSA BLNK LTB4R2 PALS1 POU2F2 CERS4 MYO1E FSTL4 SEL1L3 SYK KYNU SLC35A2 GRIPAP1 UBE2J1 DTX4 TRIM26 MEI1 WDR45 NEMP2 ACR OSBPL2 GUCY1B1 ITPRIPL1 EBF1 EFR3B XPO5 ARR3 UBE2E2 TCF4 ERBB2 PRAG1 SCN4A KCTD20 DENND4A MAN2B1 PERP WNT7A CELA1 HIF1A IQCB1 KCNMB3 TPD52 INPP5B KCNC3 FCRL3 ZNF318 NOX1 HABP4 AHI1 PTPRE BTBD9 MED26 EPHX4 ADIPOR2 RAB39A SMAGP BICD1 ARL5C CD40 MS4A1 MTR TCTN1 MAL2 FITM2 UTP15 FLT3LG POU2AF1 RAPGEF5 SNAPC1 WRN DOCK9 PTGER4 NPR1 CDK19 CD19 IRF4 RDX FCRLB HVCN1 HAAO CHML ERO1B GSTO2 CLGN MAP3K8 GDPD3 DIRAS2 COL5A1 CCDC68 IVNS1ABP
Column: Table_1.XLSX-Table_S5-Unnamed_1

Paper: PMC11026862
